Source: Rummagene, which extracts columns of genes from supplementary tables. Genes are given as human symbols even where the study used another organism, and not in the table's order.

Genes (193): LRBA PLCD1 FGD3 WBP2 PLCB3 CPNE3 GRAMD4 WIPI2 PRKCA PIK3C2B GRAMD1A EEA1 NEDD4L SNX2 ZFYVE26 RAB11FIP2 PDZD8 SNX20 WBP2NL PLCG1 VAV2 MTMR3 UNC13D HIP1R MYO9B WDR45 OXR1 SNX10 SNX31 SNX8 NOXO1 PLCG2 PCLO SNX11 WDR45B SNX18 ARAF RASAL2 NISCH WDFY1 GRAMD2B PTEN FGD4 RUFY1 SNAP91 PLCH1 MTM1 VPS36 FYCO1 SGK3 ZFYVE19 NCF4 FGD6 SYTL4 NBEA RASA3 CHN1 PRKCB SH3PXD2A SNX17 ZFYVE28 UNC13A SNX9 SYT7 TBC1D9 PLEKHF2 BRAF ITCH SMURF2 PLCD3 NSMAF RUFY4 MTMR2 SNX25 GAK TBC1D8 RPH3AL CIT PXK DYSF ESYT1 SBF2 SNX24 ZFYVE21 SNX14 ARHGEF2 ITSN2 EPN3 SH3PXD2B PIK3C2A EPN1 SYTL1 RAB11FIP1 HGS PRKCD LYST SNX15 SBF1 CPNE1 DGKA CPNE2 PLEKHM1 SYTL5 SNX16 SNX12 TBC1D8B GRAMD1B PIK3C2G FGD1 SNX7 C2CD4C ITSN1 RIMS2 PLCL2 SNX1 SNX19 C2CD5 PLEKHF1 RASA1 HS1BP3 RAB11FIP5 RPH3A PICALM SNX3 SYTL2 TBC1D9B CLINT1 ROCK2 PLD2 ZFYVE9 CDC42BPA PLD1 MYOF RUFY2 MTMR1 SNX27 WDFY3 NCF1 NBEAL2 RAF1 HECW1 SNX13 ZFYVE27 RACGAP1 ARHGAP29 AKAP13 SNX5 SNX32 GRAMD1C PRKCI ENTHD1 ABR NBEAL1 MYO9A ANKFY1 WDFY4 TNS1 WDFY2 EPN2 KIF16B FGD5 SNX6 SNX21 MTMR4 RIMS1 SNX22 CPNE7 ZFYVE1 ZFYVE16 TPTE PRKCZ WWP1 ULK1 TNS3 SNX33 HIP1 UNC13B SNX4 DAB2IP SNX30 SNX29 PLA2G4A SMURF1 ROCK1 CDC42BPB PRKD2 RPS6KC1 FGD2 SYNGAP1 PIKFYVE CDC42BPG WIPI1 GRAMD2A
Column: 41467_2021_26331_MOESM4_ESM.xlsx-Sheet1-Unnamed_1
Caption: monitoring the formation of red-only structures in response to DFP following siRNA-mediated knockdown of **1**  Supplementary Data 1

Genes (57): ZFYVE26 MTM1 UNC13B CHN1 PLCD1 PLCL2 PRKCD TPTE ITSN2 NOXO1 RAB11FIP1 SMURF1 GRAMD1B GAK WIPI1 WBP2 GRAMD4 PRKCZ CDC42BPB CPNE1 DAB2IP VPS36 WBP2NL CPNE7 AKAP13 WDR45B LYST WDR45 SYTL1 ZFYVE21 SMURF2 SNX10 UNC13D DYSF SNX31 SYNGAP1 CPNE2 SNX15 SNX7 NSMAF RAF1 CLINT1 ITSN1 RACGAP1 HS1BP3 SBF1 ARHGEF2 SYTL4 WIPI2 ARAF PLA2G4A ULK1 SYTL5 GRAMD1C VAV2 SYTL2 NCF4
Column: 41467_2021_26331_MOESM7_ESM.xlsx-Fig_S1-Unnamed_1

Genes (16): OPA1 HIF1A HK1 MAP1LC3B BNIP3L HK2 PGM2 PGM1 SQSTM1 PGK1 MFN2 RAB7A MFF LAMP1 LAMP2 MFN1
Column: 41467_2021_26331_MOESM7_ESM.xlsx-Fig_S8-Unnamed_1

Paper: PMC8528926
